Paper: PMC8216207
Gene lists read by software from the paper's tables and supplementary files (Rummagene). Names were converted to human gene symbols, whatever the organism studied; row order is not kept.

Column: KEPI_A_1827713_SM1698.docx-1-Gene
Caption: Supplemental Material  Click here for additional data file
Genes (8): FAM171A2, ORMDL3, CCHCR1, PARVB, PDS5A, CCKBR, GSX1, TMEM120B

Column: KEPI_A_1827713_SM1698.docx-2-Unnamed_1
Caption: Supplemental Material  Click here for additional data file
Genes (14): SSTR1, ADCY2, HEPACAM2, PCYT2, A1CF, NKPD1, TNFRSF11B, SRI, SLC9A3, CASZ1, STX11, KSR2, NFYC, DSC3

Column: KEPI_A_1827713_SM1698.docx-4-Unnamed_1
Caption: Supplemental Material  Click here for additional data file
Genes (14): NKPD1, SPATA21, CASZ1, DSC3, NCAM2, HEPACAM2, LMOD2, MYBL1, KSR2, GP9, COP1, SLC9A3, RPH3A, SRI
